Paper: PMC9830311
Gene lists read by software from the paper's tables and supplementary files (Rummagene). Names were converted to human gene symbols, whatever the organism studied; row order is not kept.

Column: main.nxml--Host_Gene_name
Caption: differently expressed between cancer and normal samples, including 13 up-regulated and 19 down-regulated circRNA (**Table 3**)  A list of the differentially expressed circRNAs identified by microarray mete-analysisEIF4G3PRKC1CHAF1ALPHN2GSK3BLMO1GEMIN5SCAPMARK4DROSHAECE1FGF14UGGT2SPTAN1PRKCBKIA1033SUSD1AFF1THBS1MAML3TSPAN14chr1: 207989273-207990759 strand: -PARNPRMT5BZW2DBNLNAA60ATP9AALG8PGPEP1ATAD1FOXRED1
Genes (29): ADGRL2, AFF1, ALG8, ATAD1, ATP9A, BZW2, CHAF1A, DBNL, DROSHA, ECE1, EIF4G3, FGF14, FOXRED1, GEMIN5, GSK3B, LMO1, MAML3, MARK4, NAA60, PARN, PGPEP1, PRKCB, PRMT5, SCAP, SPTAN1, SUSD1, THBS1, TSPAN14, UGGT2
